Paper: PMC5922388
Source: Rummagene, which extracts columns of genes from supplementary tables. Genes are given as human symbols even where the study used another organism, and not in the table's order.

Column: oncotarget-09-19203.nxml--5_-_Partner_gene
Caption: The cytogenetic investigation of the LG-ESS showed an abnormal karyotype described as 47,XX,+add(3)(p**1**)  Fusion transcripts detected using FusionCatcherGP1BAPHF1EPC2ACTN4IRF2BPL
Genes (5): C17orf107, EIF3K, EPC2, MBD5, MED12

Column: oncotarget-09-19203.nxml--3_-_Partner_gene
Caption: The cytogenetic investigation of the LG-ESS showed an abnormal karyotype described as 47,XX,+add(3)(p**1**)  Fusion transcripts detected using FusionCatcherGP1BAPHF1EPC2ACTN4IRF2BPL
Genes (5): ACTN4, EPC2, GP1BA, IRF2BPL, PHF1
